Source: Rummagene, which extracts columns of genes from supplementary tables. Genes are given as human symbols even where the study used another organism, and not in the table's order.

Genes (2069): AAK1, AASS, ABCA1, ABCA5, ABCC3, ABCC5, ABCD3, ABCG1, ABHD2, ABHD5, ABI2, ABI3, ABT1, ACADVL, ACAP2, ACAT1, ACAT2, ACBD5, ACBD6, ACO1, ACOT9, ACSL1, ACSL3, ACSL4, ACTL6A, ACTMAP, ACVR2A, ADA2, ADAM17, ADAM19, ADAP2, ADAT2, ADCY7, ADD3, ADGRB3, ADGRE5, ADGRG1, ADH5, ADIPOR1, ADO, ADPRH, ADRB2, ADSS2, AFF3, AGGF1, AGO1, AGO3, AGPS, AGTPBP1, AHI1, AHNAK, AIG1, AIMP1, AKT2, ALAD, ALAS1, ALDH2, ALDH7A1, ALG10B, ALS2, AMFR, AMMECR1L, AMPD2, ANAPC5, ANAPC7, ANGEL2, ANKIB1, ANKRD12, ANKRD13C, ANKRD22, ANKRD26, ANKRD28, ANKRD36, ANKRD49, ANO6, ANTXR2, ANXA11, ANXA2R, ANXA4, ANXA7, AOAH, AP1B1, AP1S2, AP3B1, AP3S1, AP3S2, AP4B1, AP5M1, APAF1, APBB1IP, APC, APLP2, APOL6, APPBP2, APPL2, APTX, AQP9, AQR, ARAP2, AREL1, ARF3, ARHGAP1, ARHGAP12, ARHGAP17, ARHGAP21, ARHGAP24, ARHGAP26, ARHGAP30, ARHGAP5, ARHGAP9, ARHGEF3, ARHGEF40, ARHGEF6, ARID3A, ARIH2, ARL14EP, ARL15, ARL4C, ARL5A, ARL8B, ARMCX3, ARMCX6, ARPC1B, ARPC4, ARRB1, ARRB2, ARRDC2, ASAH1, ASB1, ASCC1, ASCC3, ASH1L, ATAD1, ATAD5, ATF2, ATF4, ATF5, ATF7IP2, ATG10, ATG13, ATG3, ATP10D, ATP11B, ATP13A3, ATP2A2, ATP2B1, ATP2B4, ATP2C1, ATP6AP1, ATP6AP2, ATP6V0A2, ATP6V0B, ATP6V0D1, ATP6V1B2, ATP8B1, ATP9B, ATRN, ATXN7L3B, AXL, AZI2, AZIN1, B2M, B3GNT2, B3GNT5, BAP1, BARD1, BAZ1A, BCAP29, BCAT1, BCL11A, BCL11B, BCL2, BCL2L11, BCL6, BCO2, BEX4, BHLHE41, BIN2, BIRC3, BLMH, BLOC1S6, BLTP1, BLVRA, BLZF1, BMP2K, BMPR2, BMS1, BNC2, BNIP1, BNIP3L, BOD1L1, BORCS7, BPTF, BRAF, BRD10, BRD8, BRWD1, BSDC1, BST2, BTBD18, BTBD9, BTD, BTG3, BTLA, BTN2A2, BUD23, BZW2, C14orf119, C1D, C1QA, C1QB, C1QC, C3, C3orf62, C5AR1, C5AR2, C5orf15, C9orf72, C9orf85, CAAP1, CACNG2, CADM1, CALHM6, CALR, CAMK1D, CAMK2D, CAMSAP2, CAPNS1, CAPRIN1, CAPRIN2, CAPZB, CARD8, CASP10, CASP3, CASP8AP2, CASS4, CAST, CAT, CATIP, CAVIN1, CBLB, CBLL1, CCDC117, CCDC12, CCDC144A, CCDC18, CCDC181, CCDC32, CCDC66, CCDC69, CCDC82, CCDC97, CCL2, CCL4, CCL4L2, CCNB1, CCND2, CCNDBP1, CCNG1, CCNK, CCNL1, CCNL2, CCNT2, CCNY, CCPG1, CCR1, CCR5, CCR7, CCSAP, CCT3, CD101, CD14, CD163, CD2, CD226, CD2AP, CD300A, CD300LB, CD36, CD3E, CD3G, CD69, CD81, CD93, CDC14A, CDC16, CDC27, CDC40, CDC42EP3, CDC42SE1, CDC50A, CDC6, CDC73, CDCP1, CDH23, CDK12, CDK13, CDK15, CEBPB, CENPC, CENPF, CEP128, CEP295, CEP350, CEP41, CEP43, CEP44, CEP68, CEP78, CEP83, CEP85L, CEP95, CFAP65, CFDP1, CFL1, CGRRF1, CHCHD7, CHD4, CHD6, CHKA, CHM, CHML, CHMP2A, CHSY1, CHTOP, CISD2, CKAP2, CKAP5, CLASP2, CLCN3, CLCN6, CLDND1, CLEC2D, CLEC4A, CLEC7A, CLIC2, CLK4, CLN5, CLNK, CLNS1A, CLTA, CLU, CMC1, CMC2, CMSS1, CNDP2, CNEP1R1, CNIH1, CNN2, CNOT6L, CNOT7, CNPPD1, CNST, COA1, COBLL1, COG2, COG3, COG4, COIL, COL24A1, COL4A1, COMMD2, COMMD3, COMMD8, COMMD9, COMT, COPG1, COPS2, COPS3, COPS5, COPS6, COTL1, COX11, COX20, COX8A, CPA3, CPA5, CPEB4, CPED1, CPPED1, CPSF2, CPSF3, CPSF7, CRBN, CREB1, CREB3L2, CREB5, CREBRF, CREG1, CRTAP, CRYBG1, CRYL1, CRYZL1, CSF1R, CSF2RB, CSF3R, CSNK1D, CSRNP1, CSRP1, CST3, CSTF2, CSTPP1, CTDNEP1, CTDSP2, CTDSPL2, CTLA4, CTNNA1, CTNND1, CTR9, CTSA, CTSC, CTSH, CTSL, CTTNBP2NL, CUL1, CUL2, CUL3, CUL4B, CUL5, CUX1, CWC27, CX3CR1, CXCL16, CXCL8, CXCL9, CYC1, CYFIP1, CYP20A1, CYREN, CYRIA, CYSLTR1, CYTH1, CYTH4, CZIB, DAB2, DACH1, DCAF7, DCAF8, DCK, DCPH1, DCTN1, DCTN5, DCUN1D1, DCUN1D3, DDHD1, DDI2, DDOST, DDX10, DDX20, DDX46, DELE1, DENND1B, DENND4C, DEXI, DGCR2, DGKD, DGKE, DHDDS, DHRS7, DHRS9, DHTKD1, DHX15, DICER1, DIP2B, DIPK1A, DIS3, DISC1, DLD, DLG1, DMAC2L, DMXL1, DNAAF9, DNAJA4, DNAJB11, DNAJB14, DNAJB2, DNAJB4, DNAJB6, DNAJC10, DNAJC13, DNAJC14, DNAJC15, DNAJC19, DNMT1, DNMT3A, DOCK11, DOCK4, DOCK5, DPM1, DPP8, DRAM2, DROSHA, DSC2, DSE, DSTYK, DTNA, DTX3L, DUS4L, DUSP1, DUSP3, DUSP4, DUSP5, DYNC1H1, DYNC1I2, DYNLT3, DYRK1A, DYRK4, DZIP3, EBF1, EBNA1BP2, ECD, ECPAS, EEA1, EED, EEF1E1, EEF2, EEIG2, EFCAB14, EFHD2, EFL1, EFTUD2, EGR2, EGR3, EI24, EID1, EIF1AX, EIF2AK1, EIF2AK4, EIF2S1, EIF2S2, EIF3E, EIF3F, EIF3J, ELF2, ELK4, ELMO2, ELP2, EMB, EMG1, EMP1, ENPP1, ENPP3, ENPP4, ENSA, EP400, EPB41, EPB41L2, EPB41L3, EPM2A, EPM2AIP1, EPRS1, EPS8, EPSTI1, ERAL1, ERC1, ERCC1, EREG, ERG, ERGIC2, ERGIC3, ERN1, ERV3-1, ESCO1, ESD, ESYT2, ETFDH, ETS2, ETV3, ETV5, EVI5, EXOC1, EXOC4, EXOC5, EXOC6, EXOC7, EXOSC2, EXOSC7, EXT1, F13A1, F5, FAAH2, FADS1, FADS2, FAF1, FAM107B, FAM110B, FAM120A, FAM120AOS, FAM135A, FAM13A, FAM168A, FAM168B, FAM204A, FAM76A, FANCL, FANCM, FAR1, FAR2, FARSB, FASTKD1, FASTKD2, FAU, FBXL20, FBXO21, FBXO3, FBXO34, FBXO7, FBXW7, FCER1A, FCGR1A, FCGR2A, FCGR2B, FCGR3A, FCGR3B, FCGRT, FCHO2, FCN1, FER, FERMT2, FGD4, FGR, FILIP1L, FIS1, FLAD1, FLNB, FMN1, FMNL1, FMNL2, FMNL3, FMO5, FMR1, FNBP1, FNDC3A, FNIP1, FNTA, FPR1, FPR3, FRMD4A, FRMD4B, FRS2, FRY, FRYL, FSAF1, FTL, FTO, FUNDC1, FUT8, FYN, FYRD1, G2E3, GAB3, GABARAPL1, GABPB1, GABPB2, GADD45B, GAL3ST4, GALNT1, GALNT10, GALNT11, GALNT2, GALNT6, GANAB, GANC, GAPVD1, GARS1, GART, GBF1, GBP1, GBP2, GBP5, GCC2, GCLC, GCSAML, GDAP2, GDF11, GDI2, GEMIN6, GGA1, GGA2, GGA3, GGCX, GGT5, GID8, GIGYF2, GIMAP2, GIMAP4, GIMAP6, GIMAP7, GLIPR2, GLRX3, GLYR1, GM2A, GMCL1, GMFB, GNAI2, GNAL, GNB1, GNPAT, GNPDA1, GNPTAB, GNS, GOLGA3, GOLGA4, GOLPH3L, GOLT1B, GON4L, GOSR2, GOT1, GPATCH2L, GPATCH8, GPBP1L1, GPCPD1, GPD1L, GPD2, GPHN, GPN1, GPNMB, GPR155, GPR18, GRAP2, GRHPR, GRIK1, GRIPAP1, GRK3, GRN, GSAP, GSN, GSTM3, GSTO2, GSTP1, GTF2F1, GTF2H1, GTF3C6, GTPBP4, GUCD1, GXYLT1, GYG1, GZF1, GZMA, H2AZ2, H3-3A, HACL1, HAMP, HAUS5, HAUS6, HBEGF, HDAC7, HDC, HDDC2, HDGFL3, HEATR5B, HECA, HECTD1, HECTD2, HELB, HELZ, HERC1, HERC4, HERC6, HES1, HEXA, HEXB, HGF, HGSNAT, HIBCH, HIF1AN, HIGD2A, HIKESHI, HINFP, HIP1, HIPK3, HIVEP1, HIVEP3, HK1, HLA-A, HLA-B, HLA-C, HLA-DPB1, HLA-DQB1, HLA-DRA, HLA-DRB4, HM13, HMG20A, HMGB2, HMGN1, HMGXB4, HMOX1, HNRNPM, HOMER2, HOOK3, HPGD, HRH2, HS2ST1, HS3ST3B1, HSD17B7, HSF2, HSPBAP1, HTATIP2, HTATSF1, HTRA1, HUS1, HUWE1, ICA1, ICAM1, ICE1, ICE2, IDH3B, IDO1, IER5, IFI30, IFIH1, IFIT2, IFITM3, IFNAR1, IFNG, IFT172, IFT80, IGBP1, IGF1, IGF2R, IGSF10, IGSF6, IKZF1, IKZF2, IL10, IL10RA, IL13RA1, IL18R1, IL1B, IL1R2, IL1RAP, IL1RAPL1, IL1RN, IL21R, IL2RA, IL33R, IL4I1, IL6R, IL6ST, IL7R, ILF3, IMPACT, ING1, ING3, INHBA, INO80, INPP4B, INPP5B, INSIG1, INSR, IPO5, IPO9, IQCB1, IRAK3, IRAK4, IRF2, ISG20L2, ITFG2, ITGA9, ITGAE, ITGAL, ITGAM, ITGAX, ITGB2, ITK, ITM2A, ITPR1, ITPR2, ITSN1, IVNS1ABP, JADE2, JAK2, JAK3, JAKMIP2, JAZF1, JCHAIN, JDP2, JMJD6, JMY, JUND, KANK1, KAT6A, KAT7, KBTBD3, KCNAB2, KCNMB1, KCNQ3, KCTD1, KCTD12, KCTD20, KDELR1, KDELR2, KDM3B, KDM4C, KDM5C, KDM6B, KDSR, KIAA0319L, KIAA0930, KIF16B, KIF1B, KIF20B, KIF27, KIN, KIT, KLF10, KLF2, KLF4, KLF7, KLHL24, KLHL28, KLHL5, KLHL9, KLRB1, KLRD1, KLRG1, KMT5B, KNOP1, KNSTRN, KNTC1, KPNA4, KPNA5, KPNB1, KRAS, KRR1, KRTAP10-10, L3MBTL4, LAMP1, LAMP2, LAMTOR4, LANCL1, LAPTM5, LARP1, LARP4, LAS1L, LAT2, LATS2, LAX1, LCLAT1, LDLR, LDLRAD4, LEMD3, LEO1, LETM1, LGALS3, LGALS9, LGALSL, LGMN, LHFPL2, LIF, LIN52, LIN7C, LMBR1L, LMO4, LNPEP, LOC400499, LPAR5, LPGAT1, LPIN1, LPIN2, LRBA, LRCH3, LRCH4, LRP1, LRPPRC, LRRC58, LRRC8D, LRRK1, LSG1, LSM14A, LSMEM1, LSP1, LTA4H, LTN1, LUZP1, LY96, LYPLA1, LYRM4, LYRM7, LYST, LYZ, LZIC, MACROH2A1, MAD2L1BP, MAF, MAFB, MAFF, MAFG, MAGED2, MAGEH1, MAGOH, MAML2, MAN1A2, MAN2B2, MAP1A, MAP1LC3B, MAP3K2, MAP3K7, MAP4K3, MAP7D1, MAPK1IP1L, MAPK6, MAPKAPK2, MAPKAPK5, MARCKS, MAST4, MATCAP1, MBD2, MCFD2, MCM3AP, MCMBP, MCTP2, MCUB, MDFIC, MDH1, MDN1, MEAF6, MED1, MED12L, MED23, MED28, MED29, MED31, MED4, MED6, MEF2A, MEF2C, MEF2D, MERTK, METTL13, METTL16, METTL3, MFAP1, MFSD1, MFSD11, MFSD6, MGAT1, MGRN1, MGST1, MGST2, MGST3, MICU1, MIDN, MIGA1, MIMS1, MITD1, MKI67, MKNK1, MKRN1, MLLT3, MLPH, MLXIP, MMP19, MMS19, MOB3A, MOB4, MON2, MPHOSPH10, MPHOSPH6, MPHOSPH8, MPI, MPV17, MRC1, MRE11, MRPL13, MRPL24, MRPL50, MRPS23, MRPS28, MRPS33, MRPS7, MS4A2, MS4A4A, MS4A4E, MS4A7, MSL2, MSR1, MT-CO2, MT-CO3, MT-CYB, MT-ND4, MT-ND4L, MT-ND5, MT1E, MT1X, MTCH1, MTF1, MTF2, MTFR1L, MTHFD1, MTHFD1L, MTHFR, MTIF2, MTNAP1, MTPAP, MTRFR, MTSS1, MTUS1, MTX3, MXD1, MYC, MYH9, MYL4, MYLK, MYO1F, MYO5A, MYO9A, MYT1L, N4BP2, NAA15, NAA20, NAA25, NAA50, NAGA, NAGK, NAPA, NAT10, NBAS, NBEAL1, NBPF11, NBPF26, NBPF8, NCALD, NCAPD2, NCBP1, NCF2, NCOA2, NCOA7, NCOR1, NCOR2, NDFIP1, NDFIP2, NDUFA10, NDUFAF5, NDUFB5, NDUFC2, NDUFS2, NEB, NEDD1, NEDD4, NEK1, NEK9, NELFCD, NEMP1, NFAT5, NFATC1, NFATC2, NFIA, NFIC, NFX1, NFYB, NHLRC3, NIBAN1, NIF3L1, NINJ2, NIPAL3, NIPBL, NIPSNAP2, NIPSNAP3A, NIPSNAP3B, NLRP1, NLRP3, NME6, NMRK1, NMT2, NOC3L, NOD2, NOP58, NOTCH2, NPAT, NPC1, NPEPPS, NPL, NQO2, NR2C2, NRDC, NRIP1, NSD3, NSMCE1, NSUN4, NT5C2, NUBPL, NUDCD2, NUDT4, NUMA1, NUMB, NUP214, NUP42, NUP50, NUP62, NUP98, NUSAP1, NUTF2, NVL, NXT2, OAS1, OAT, OAZ1, OAZ2, ODF2L, OGA, OGFRL1, OGT, OLFML2B, OLFML3, OLR1, OPA3, OS9, OSBP, OSBPL10, OSBPL3, OSGEP, OSGEPL1, OSM, OSTM1, OTUD1, OTULINL, P2RX7, P2RY12, P2RY13, P2RY14, P3H2, PA2G4, PAAF1, PABIR3, PABPC4, PAFAH1B1, PAG1, PAICS, PAIP1, PAN2, PAPLN, PAPOLG, PAPSS1, PAPSS2, PARP1, PARP11, PARP4, PARP8, PARVB, PARVG, PAXBP1, PBDC1, PBX3, PCLAF, PCNA, PCNT, PCNX1, PCNX2, PDCD6, PDCD6IP, PDCL, PDCL3, PDE2A, PDE4D, PDE7A, PDGFB, PDHX, PDXK, PDZD11, PEA15, PECAM1, PER1, PEX19, PEX26, PEX3, PFKFB2, PFKFB3, PGBD1, PHACTR1, PHC1, PHC2, PHC3, PHEX, PHF11, PHF14, PHF21A, PHF8, PHIP, PHLDA1, PI4KB, PIAS2, PIBF1, PICALM, PIGA, PIGF, PIGP, PIGT, PIK3AP1, PIK3C3, PIK3CA, PIK3R1, PIK3R5, PIKFYVE, PIM1, PIP4P1, PIP5K1C, PITHD1, PITPNB, PKIB, PKNOX1, PLA2G2F, PLA2G7, PLAA, PLAGL1, PLAU, PLAUR, PLB1, PLBD1, PLEKHA3, PLEKHB2, PLK3, PLK4, PLN, PLRG1, PLXDC2, PMFBP1, PMM2, PMP22, PMPCB, PNRC1, POFUT1, POFUT3, POFUT4, POGZ, POLB, POLD3, POLDIP3, POLE3, POLG, POLK, POLR2C, POLR2K, POLR2L, POLR2M, POP4, POU2F1, POU2F2, PPARD, PPCS, PPFIA1, PPIF, PPIL3, PPM1B, PPM1H, PPP1R12B, PPP1R2, PPP2CA, PPP2R3C, PPP2R5A, PPP2R5E, PPP4R3A, PPRC1, PPWD1, PRAM1, PRCC, PRCP, PREX1, PRIM2, PRKACA, PRKAG1, PRKAR1A, PRKCA, PRKCE, PRKDC, PRMT2, PRMT9, PROSER1, PRPF18, PRPF38B, PRPS1, PRR14L, PRRC1, PRSS12, PRXL2A, PSMA2, PSMA3, PSMC1, PSMC6, PSMD13, PSMD4, PSMD5, PSME4, PTAFR, PTBP1, PTCD2, PTCD3, PTCH2, PTDSS1, PTGER4, PTGES3, PTGS2, PTK2B, PTP4A2, PTPN6, PTPN7, PTPRB, PTPRE, PTPRJ, PTPRO, PURB, PUS7L, PWP1, PWWP3A, QARS1, RAB10, RAB1A, RAB27B, RAB29, RAB2B, RAB31, RAB3D, RAB5A, RAB5C, RAB7B, RABEP1, RABGAP1L, RAC1, RAD23A, RAE1, RALBP1, RALGAPA2, RALY, RAP1A, RAP1B, RAP1GDS1, RAP2A, RAP2C, RAPGEF1, RAPGEF2, RAPGEF6, RARS2, RASAL2, RASSF4, RB1, RBBP4, RBM12, RBM14, RBM18, RBM19, RBM26, RBM33, RBM47, RBM48, RBM4B, RBMX, RCBTB2, RCSD1, RDX, RECQL, RELA, REST, REV1, RFC4, RFC5, RFTN2, RFX2, RFX7, RGS13, RHBDF2, RHEB, RHEX, RHOB, RHOG, RHOH, RICTOR, RIF1, RILPL2, RIN2, RLF, RMND5A, RNASEH2B, RNASEL, RNASET2, RNF10, RNF114, RNF115, RNF125, RNF130, RNF138, RNF139, RNF141, RNF144B, RNF145, RNF170, RNF19A, RNF20, RNF213, RNF216, RNF24, RNF34, RNF6, RNPEP, ROCK2, RPE, RPL18A, RPL26L1, RPL27A, RPL28, RPLP1, RPLP2, RPN1, RPP30, RPS2, RPS28, RPS5, RRBP1, RREB1, RSBN1, RTCB, RTN3, RUNX1T1, RUNX2, RUNX3, RWDD1, S100A10, S100PBP, S100Z, SAE1, SAMD4B, SAP30, SAR1A, SAR1B, SART3, SASS6, SATB1, SBNO1, SC5D, SCAF4, SCAMP2, SCAMP5, SCARB2, SCPEP1, SCYL3, SDAD1, SDC3, SDK2, SDS, SEC13, SEC14L1, SEC22C, SEC23IP, SEC24D, SEC31B, SEC63, SECISBP2, SEL1L3, SELENON, SELL, SELPLG, SEMA4D, SENP5, SENP6, SEPHS1, SEPTIN3, SEPTIN6, SERBP1, SERINC3, SERPINA1, SERPINE1, SERPINF1, SESN1, SESTD1, SETD1B, SETD4, SETDB1, SF1, SF3A3, SF3B2, SF3B3, SF3B4, SFMBT1, SFT2D1, SFT2D2, SFXN3, SGK1, SGPL1, SH2B3, SH2D1A, SH2D1B, SH3BP2, SH3KBP1, SH3YL1, SHMT2, SIDT1, SIGLEC10, SIK3, SIN3A, SIPA1L1, SIRPB1, SIRT1, SKIC8, SLA, SLC10A1, SLC10A7, SLC15A3, SLC1A3, SLC1A4, SLC22A15, SLC25A17, SLC25A36, SLC25A46, SLC30A1, SLC30A7, SLC31A1, SLC35A1, SLC35A5, SLC35B4, SLC35F6, SLC38A11, SLC38A6, SLC39A10, SLC39A11, SLC39A8, SLC40A1, SLC41A2, SLC43A3, SLC4A10, SLC4A1AP, SLC4A7, SLC5A3, SLC6A6, SLC71A2, SLC7A7, SLC8A1, SLC9A9, SLCO2B1, SLFN11, SLITRK2, SLU7, SLX4IP, SMAD2, SMAD5, SMARCA2, SMARCAD1, SMARCC2, SMC2, SMC3, SMG5, SMIM7, SMURF2, SMYD3, SNF8, SNN, SNRNP40, SNRPB, SNRPD1, SNRPF, SNX11, SNX13, SNX27, SNX29, SNX4, SOCS6, SOD1, SOD2, SORL1, SORT1, SOS2, SP100, SPAG1, SPAST, SPATA13, SPATA6, SPCS3, SPECC1, SPEN, SPG11, SPG21, SPG7, SPINT2, SPPL2A, SPRED1, SPRING1, SPTAN1, SRA1, SRBD1, SREK1, SRGAP1, SRGAP2B, SRI, SRP54, SRPRA, SRRM2, SRRT, SRSF10, SRSF4, SRSF5, SS18, SSH1, SSH2, SSRP1, SSTR2, SSU72, ST18, ST3GAL2, ST7, STAB1, STAP1, STARD3NL, STAU2, STK38, STK38L, STMP1, STRN, STT3A, STX17, STX3, STX5, STXBP4, STXBP5, SUCLG2, SUCO, SUGT1, SUMO3, SUN2, SUPT20H, SUPT5H, SUSD1, SUZ12, SVIL, SVOPL, SWAP70, SYCP3, SYK, SYNCRIP, SYNE2, SYNGR2, SYNJ2, SYT11, TADA3, TAF13, TAF3, TAF8, TAFA2, TAGAP, TALDO1, TARBP1, TASP1, TATDN1, TBC1D15, TBC1D23, TBC1D32, TBCA, TBXAS1, TCEAL9, TCERG1, TCF25, TCF4, TCF7, TCF7L2, TDG, TDRD3, TECR, TENT4B, TENT5A, TENT5C, TESPA1, TET3, TEX10, TEX2, TFB1M, TFCP2, TFDP2, TFG, TFRC, TGFBI, TGFBR1, TGIF1, THAP1, THAP2, THAP6, THBS1, THG1L, THOC2, THOC7, THRAP3, TIMM10, TIMM21, TIMMDC1, TIMP1, TIMP3, TIPARP, TKT, TLN1, TLN2, TLR1, TLR10, TLR2, TLR4, TLR5, TLR6, TM6SF1, TM9SF3, TMBIM1, TMCC3, TMCO1, TMED4, TMED7, TMED9, TMEM106A, TMEM106B, TMEM106C, TMEM107, TMEM126B, TMEM127, TMEM138, TMEM144, TMEM156, TMEM167B, TMEM176B, TMEM184C, TMEM230, TMEM245, TMEM33, TMEM50A, TMEM52B, TMEM59, TMEM71, TMEM87A, TMEM9, TMOD3, TMPO, TNFAIP2, TNFAIP8, TNFRSF11A, TNFRSF13C, TNFRSF1B, TNFRSF9, TNFSF10, TNIK, TNKS2, TNPO1, TNRC18, TNS3, TOM1, TOMM22, TOP2B, TOPBP1, TOR1AIP1, TOX, TP53, TP53BP2, TPGS2, TPP2, TPR, TPST2, TRAF3IP3, TRAF5, TRAFD1, TRAK2, TRANK1, TRAPPC13, TRAPPC2L, TRAPPC8, TREM1, TREM2, TRERF1, TRIAP1, TRIM13, TRIM24, TRIM28, TRIM4, TRIM41, TRIOBP, TRIP11, TRIP4, TRIR, TRMO, TRMT10B, TRMT10C, TRMT11, TRPM4, TRPM7, TRPS1, TSACC, TSC1, TSFM, TSPAN14, TSPAN33, TSPAN5, TSPYL1, TTC14, TTC17, TTC21B, TTC3, TTC31, TTC39B, TTC5, TTF2, TTI1, TTLL3, TTLL5, TTN, TUBA1C, TUBGCP2, TUFM, TUG1, TULP4, TVP23B, TXK, TXN, TXNL1, TYMP, TYROBP, TYW1, UBA1, UBA6, UBAC2, UBASH3B, UBE2A, UBE2G2, UBE2J1, UBE2K, UBE2T, UBE3C, UBIAD1, UBLCP1, UBN2, UBP1, UBR3, UBR4, UBXN4, UCHL5, UCK2, UFL1, UGGT1, UPF2, UQCR11, UQCRC1, URI1, UROD, USF3, USP1, USP10, USP36, USP38, USP4, USP47, USP48, USP53, USP7, UTP14A, VAMP3, VAMP4, VASH1, VASP, VAT1, VAV3, VBP1, VCAN, VCP, VCPIP1, VDR, VEZF1, VKORC1L1, VMA21, VNN2, VOPP1, VPS13B, VPS26C, VPS39, VPS45, VPS54, VPS8, VRK1, VRK3, VSIG4, VTA1, VWA5A, WASHC3, WASHC4, WBP4, WDFY4, WDHD1, WDR1, WDR12, WDR26, WDR44, WDR45, WDR45B, WDR48, WDR75, WDR82, WDR91, WIPF1, WIPF2, WLS, WSB2, WWP1, XBP1, XPO1, XPO4, XPO5, XRCC2, XRN2, YARS1, YWHAH, YWHAZ, ZBED5, ZBTB1, ZBTB10, ZBTB20, ZBTB24, ZBTB38, ZBTB43, ZBTB44, ZC3H12A, ZC3H12C, ZC3H14, ZC3H7A, ZC3HC1, ZCCHC7, ZCRB1, ZDHHC17, ZDHHC5, ZDHHC9, ZFAND2A, ZFHX3, ZFHX4, ZFP36, ZFP36L2, ZFP90, ZFYVE16, ZFYVE26, ZKSCAN4, ZMIZ1, ZMPSTE24, ZMYM2, ZMYM6, ZNF124, ZNF143, ZNF148, ZNF195, ZNF25, ZNF264, ZNF266, ZNF28, ZNF280D, ZNF318, ZNF350, ZNF366, ZNF37A, ZNF43, ZNF445, ZNF451, ZNF462, ZNF519, ZNF544, ZNF577, ZNF587, ZNF595, ZNF652, ZNF680, ZNF7, ZNF701, ZNF704, ZNF706, ZNF75A, ZNF766, ZNF791, ZNF844, ZNF880, ZNG1A, ZNG1B, ZNG1F, ZRANB3, ZSWIM6, ZUP1
Column: 41467_2025_61422_MOESM5_ESM.xlsx-Table_3-Unnamed_1

Paper: PMC12310969 (part 2 of 2)
